Paper: PMC6753146
Source: Rummagene, which extracts columns of genes from supplementary tables. Genes are given as human symbols even where the study used another organism, and not in the table's order.

Column: 41467_2019_12221_MOESM4_ESM.xlsx-Sheet1-VPS35L
Caption: Supplementary Data 1—Protein Interactome Database Analysis for CCC and Retriever Subunits
Genes (9): HDAC11, DENND10, COMMD6, COMMD2, COMMD10, COMMD8, VPS29, BSG, CCDC22

Column: 41467_2019_12221_MOESM4_ESM.xlsx-Sheet1-CCDC22
Caption: Supplementary Data 1—Protein Interactome Database Analysis for CCC and Retriever Subunits
Genes (39): ABI1, COMMD8, VIPAS39, CNGA3, ZWINT, ABI2, VPS35L, BIRC6, SRGAP3, ODAD3, COMMD10, COMMD2, POTEI, NONO, VPS33B, COMMD5, PSPC1, CYFIP2, COMMD4, EXOC3, MIA2, DTNBP1, COMMD7, ACTBL2, FAM167A, SPAG5, COG6, KIF2B, DENND10, CCDC93, COMMD3, BORCS6, COMMD6, PSMD7, MTMR2, COMMD9, VPS29, COMMD1, ACTB

Column: 41467_2019_12221_MOESM4_ESM.xlsx-Sheet1-CCDC93
Caption: Supplementary Data 1—Protein Interactome Database Analysis for CCC and Retriever Subunits
Genes (14): KIF2B, VPS29, COMMD3, JADE2, LTBR, COMMD10, COMMD2, COMMD6, COMMD1, CCDC22, DENND10, COMMD8, FAM167A, COMMD4

Column: 41467_2019_12221_MOESM4_ESM.xlsx-Sheet1-COMMD1
Caption: Supplementary Data 1—Protein Interactome Database Analysis for CCC and Retriever Subunits
Genes (28): COMMD10, TBC1D4, COMMD4, E2F6, CCDC93, DENND10, VPS29, COMMD9, KIF2B, COMMD2, COMMD6, COMMD5, RAD21, TFDP1, VPS33B, FAM167A, NFYC, G6PD, ATAD3C, COMMD3, COMMD7, CCDC22, COMMD8, TTF2, BCR, VPS26C, VPS35L, STK11IP

Column: 41467_2019_12221_MOESM4_ESM.xlsx-Sheet1-COMMD2
Caption: Supplementary Data 1—Protein Interactome Database Analysis for CCC and Retriever Subunits
Genes (20): COMMD5, FAT3, COMMD3, COMMD7, COMMD4, ODAD3, SCN2B, MIA2, DENND10, COMMD1, COMMD6, LAMP3, VPS29, COMMD9, CCDC93, COMMD8, CCDC22, KIF2B, COMMD10, VPS35L

Column: 41467_2019_12221_MOESM4_ESM.xlsx-Sheet1-COMMD3
Caption: Supplementary Data 1—Protein Interactome Database Analysis for CCC and Retriever Subunits
Genes (27): COMMD1, COMMD7, CCDC93, DENND10, COMMD10, COMMD9, ODAD3, MIA2, KIF2B, SPACA1, CCDC22, VPS26C, COMMD8, VPS35L, COMMD4, VPS29, COMMD5, JOSD2, CNGA3, FAM167A, COMMD2, TNFSF8, CD33, COMMD6, PACC1, IL13RA2, LAMP3

Column: 41467_2019_12221_MOESM4_ESM.xlsx-Sheet1-COMMD4
Caption: Supplementary Data 1—Protein Interactome Database Analysis for CCC and Retriever Subunits
Genes (17): COMMD2, TFDP1, CCDC93, VPS35L, EXOSC2, COMMD9, VPS26C, COMMD10, COMMD6, COMMD3, COMMD1, CCDC22, DENND10, E2F6, VPS29, COMMD7, COMMD8

Column: 41467_2019_12221_MOESM4_ESM.xlsx-Sheet1-COMMD5; 41467_2019_12221_MOESM4_ESM.xlsx-Sheet1-COMMD7
Caption: Supplementary Data 1—Protein Interactome Database Analysis for CCC and Retriever Subunits
Genes (10): COMMD3, DENND10, COMMD8, COMMD10, VPS29, COMMD6, COMMD1, COMMD4, COMMD2, CCDC22

Column: 41467_2019_12221_MOESM4_ESM.xlsx-Sheet1-COMMD6
Caption: Supplementary Data 1—Protein Interactome Database Analysis for CCC and Retriever Subunits
Genes (22): VPS29, COMMD2, COMMD9, EMB, VPS35L, COMMD4, COMMD10, COMMD5, TM2D3, VPS33B, COMMD3, KIF2B, E2F6, DENND10, CCDC93, VPS26C, CCDC22, COMMD7, TFDP1, COMMD1, MFAP3, COMMD8

Column: 41467_2019_12221_MOESM4_ESM.xlsx-Sheet1-COMMD8
Caption: Supplementary Data 1—Protein Interactome Database Analysis for CCC and Retriever Subunits
Genes (34): DENND10, FAM167A, COMMD3, UBB, TFDP2, COG4, COMMD6, COMMD1, COG1, ATP9A, COG7, VPS29, COG5, COMMD5, TFDP1, COMMD10, COG8, COMMD4, VPS35L, UIMC1, COMMD7, QSER1, E2F6, COG6, KIF2B, COMMD9, COG3, COG2, ODAD3, CCDC22, COMMD2, BOLA1, VPS26C, CCDC93

Column: 41467_2019_12221_MOESM4_ESM.xlsx-Sheet1-COMMD9
Caption: Supplementary Data 1—Protein Interactome Database Analysis for CCC and Retriever Subunits
Genes (12): COMMD2, VPS29, CCDC22, LYPD3, COMMD3, COMMD1, COMMD4, COMMD10, AKR7A3, DENND10, COMMD6, COMMD8

Column: 41467_2019_12221_MOESM4_ESM.xlsx-Sheet1-COMMD10
Caption: Supplementary Data 1—Protein Interactome Database Analysis for CCC and Retriever Subunits
Genes (23): TRAF7, TPRKB, CCDC22, COMMD9, VPS35L, FKBP15, VPS26C, HIKESHI, COMMD3, TP53RK, COMMD5, CCDC93, VPS29, TRIM13, COMMD2, COMMD4, DENND10, COMMD8, COMMD1, COMMD6, DYNLT2B, COMMD7, ACOT9

Column: 41467_2019_12221_MOESM4_ESM.xlsx-Sheet1-VPS29
Caption: Supplementary Data 1—Protein Interactome Database Analysis for CCC and Retriever Subunits
Genes (20): VPS26C, TBC1D5, COMMD4, COMMD2, COMMD8, VPS35, ANKRD27, COMMD7, DENND10, MCM7, VPS35L, COMMD6, COMMD3, COMMD5, VPS26A, CCDC22, COMMD9, CCDC93, VPS26B, COMMD10

Column: 41467_2019_12221_MOESM4_ESM.xlsx-Sheet1-VPS26C
Caption: Supplementary Data 1—Protein Interactome Database Analysis for CCC and Retriever Subunits
Genes (9): VPS29, COMMD3, DENND10, IL13RA2, COMMD4, COMMD1, COMMD6, COMMD10, COMMD8

Column: 41467_2019_12221_MOESM4_ESM.xlsx-Sheet1-FAM45A
Caption: Supplementary Data 1—Protein Interactome Database Analysis for CCC and Retriever Subunits
Genes (17): COMMD3, COMMD6, COMMD5, COMMD2, CCDC93, COMMD8, COMMD4, NMT2, COMMD1, VPS26C, VPS29, COMMD9, COMMD7, CCDC22, COMMD10, VPS35L, ADIPOR1

Column: 41467_2019_12221_MOESM4_ESM.xlsx-Sheet1-Unnamed_26; 41467_2019_12221_MOESM4_ESM.xlsx-Sheet1-Unnamed_29
Caption: Supplementary Data 1—Protein Interactome Database Analysis for CCC and Retriever Subunits
Genes (23): COMMD5, COMMD9, COMMD3, COMMD4, FAM167A, ODAD3, CCDC93, COMMD6, COMMD2, COMMD1, E2F6, DENND10, TFDP1, VPS35L, COMMD10, KIF2B, VPS33B, COMMD7, VPS29, VPS26C, COMMD8, CCDC22, MIA2
